Paper: PMC4908362
Gene lists read by software from the paper's tables and supplementary files (Rummagene). Names were converted to human gene symbols, whatever the organism studied; row order is not kept.

Column: btw278.nxml--Co-regulated_gene_cluster
Caption: between mice and humans were identified in our analysis. The results are summarized in **Table 4**  Conserved co-regulated gene clusters identified by our proposed method during the human and mouse pre-implantation embryonic developmentC1C2C4C9C7C10C5C6C8C3C13C14C11C12C20C16C15C21C17C18C19C22
Genes (12): BBS9 C12orf57 C2 C3 C4A C5 C6 C7 C9 PLAC8 SUPT20H TBL1XR1
